Paper: PMC11653010
Gene lists read by software from the paper's tables and supplementary files (Rummagene). Names were converted to human gene symbols, whatever the organism studied; row order is not kept.

Column: supplementary_materials_revised_ziae133.docx-1-ACP5
Genes (7): EIF2AK3, CTSK, B2M, ATF4, XBP1, ERN1, DDIT3
